Paper: PMC12504440
Source: Rummagene, which extracts columns of genes from supplementary tables. Genes are given as human symbols even where the study used another organism, and not in the table's order.

Column: 41420_2025_Article_2661.nxml-Table_2-Parental_genes
Genes (8): CDK6, CYP19A1, FOXO1, HBEGF, LDLR, MAP2K6, MTM1, NFE2L1
